Gene lists read by software from the paper's tables and supplementary files (Rummagene). Names were converted to human gene symbols, whatever the organism studied; row order is not kept.

Genes (20): ST6GALNAC1 ST6GALNAC6 ST8SIA3 ST3GAL4 ST6GAL1 ST8SIA4 ST6GALNAC4 ST3GAL6 ST6GALNAC3 ST8SIA6 ST3GAL5 ST8SIA1 ST3GAL1 ST6GALNAC5 ST6GAL2 ST8SIA2 ST6GALNAC2 ST8SIA5 ST3GAL2 ST3GAL3
Column: jcm-09-01816.nxml--Unnamed_0
Caption: from 3 healthy blood donors and was also analyzed. The results are summarized in **Table 2**  Expression of sialyltransferases in human NK cellsST8SIA1ST8SIA2ST8SIA3ST8SIA4ST8SIA5ST8SIA6ST6GALNAC1ST6GALNAC2ST6GALNAC3ST6GALNAC4ST6GALNAC5ST6GALNAC6ST6GAL1ST6GAL2ST3GAL1ST3GAL2ST3GAL3ST3GAL4ST3GAL5ST3GAL6

Paper: PMC7356531
